Paper: PMC12784678
Gene lists read by software from the paper's tables and supplementary files (Rummagene). Names were converted to human gene symbols, whatever the organism studied; row order is not kept.

Column: cancers-18-00116.nxml-Table_2-Upstream_Regulators
Genes (23): STING1, NONO, TNF, SORL1, TFEB, RELA, SYVN1, RRAS2, IL1B, STAT1, STAT3, IFNA2, MAVS, IFNG, SMARCA4, NPM1, TGFB1, RIGI, IL1A, PRKCD, RIPK2, CTSG, TGM2

Column: cancers-18-00116.nxml-Table_4-Gene_Name
Genes (53): CSF1, CXCL6, IL7, ICAM1, IL6, BCL3, CCL7, HP, IL15, CXCL8, CCL2, BCL2, IL32, IL10, IL1A, CD86, CXCL2, CCL13, CCL20, IL27, JUNB, JAK3, SAA2, HLA-DPB1, CXCL1, CXCL11, TGFB2, HLA-DRA, SOCS3, CCL8, CD163, IL1B, LIF, CCND1, CXCL16, CISH, TGFBR2, CSF2, CSF3, CXCL13, IL23A, BCL2L1, VEGFA, CD14, PIM1, CCL24, CXCL3, IL11, IL10RA, TGFB1, CCL4, OSM, SAA1
